Paper: PMC10331699
Source: Rummagene, which extracts columns of genes from supplementary tables. Genes are given as human symbols even where the study used another organism, and not in the table's order.

Column: tcr-12-06-1552.pdf-2-1_00
Genes (9): AHNAK, AMT, GRIK4, KIT, MUC16, SPEN, TTN, UBR4, ZFHX4

Column: tcr-12-06-1552.pdf-2-Unnamed_3
Genes (6): FLT3, IDH2, NPM1, NRAS, TTN, WT1

Column: tcr-12-06-1552.pdf-2-Unnamed_5
Genes (7): ASXL1, BSN, FLT3, IDH1, IDH2, KRAS, TP53

Column: tcr-12-06-1552.pdf-2-0
Genes (14): AHNAK2, CMYA5, DNMT3A, FLT3, IDH2, KRAS, MUC16, NPM1, PCLO, RUNX1, SYNE1, TP53, TTN, UBR4

Column: tcr-12-06-1552-supplementary.pdf-0-Hugo
Genes (15): CMYA5, DNMT3A, FLT3, IDH1, IDH2, KIT, KRAS, MUC16, NPM1, NRAS, PCLO, RUNX1, TP53, TTN, WT1
